Paper: PMC12363266
Gene lists read by software from the paper's tables and supplementary files (Rummagene). Names were converted to human gene symbols, whatever the organism studied; row order is not kept.

Column: fddev-04-1360302.nxml-TABLE_1-RMT_receptor
Genes (13): CDC50A FCGRT IGF1R IGF2R INSR ITM2A LDLR LEPR LRP1 LRP8 SLC2A1 SLC3A2 TFRC
